Paper: PMC11979015
Gene lists read by software from the paper's tables and supplementary files (Rummagene). Names were converted to human gene symbols, whatever the organism studied; row order is not kept.

Column: 40643_2025_Article_869.nxml-Table_1-Gene_symbol
Genes (38): ACVRL1, ADAM17, AR, BRD4, CDK1, CDK2, CDK9, CHEK1, CREBBP, DPP4, EPHX2, ERN1, FABP1, G6PD, GABRA2, GABRB3, GPBAR1, IL1B, IL6, ITGAL, ITGB2, JAK1, JAK2, LRRK2, MAP2K1, MMP9, NFKB1, NFKB2, NR3C2, OPRM1, PDCD4, PDE10A, PGR, PRKCA, PRKCD, PRKCE, PYGL, ROCK1

Column: 40643_2025_Article_869.nxml-Table_2-Target
Genes (5): ITGAL, JAK2, LRRK2, MMP9, PRKCA
